Paper: PMC13672682
Gene lists read by software from the paper's tables and supplementary files (Rummagene). Names were converted to human gene symbols, whatever the organism studied; row order is not kept.

Column: ADVS-9999-e78321-s001.docx-0-Gene
Genes (12): ANXA1, GAPDH, HOXB13, HOXB3, HOXB5, HOXB8, HOXC9, HOXD13, HOXD8, NANOG, NGFR, SOX10
